Paper: PMC10548603
Gene lists read by software from the paper's tables and supplementary files (Rummagene). Names were converted to human gene symbols, whatever the organism studied; row order is not kept.

Column: 40164_2023_449_MOESM1_ESM.docx-1-ABL1
Caption: Nucleophosmin (NPM**1**)  Additional file 1: Table S1. Summary of reported rare NPM1 mutants and subcellular localization of mutated NPM1. Table S2. Next generation sequencing (NGS) gene panel. Table S3. Characteristics of the patient with AML carrying the NPM1 exon 5 mutation
Genes (7): AKT1, AKT2, AKT3, APC, ASXL1, ATM, ATRX

Column: 40164_2023_449_MOESM1_ESM.docx-1-BCOR
Genes (7): BCR, CALR, CBL, CDKN2A, CEBPA, CSF1R, CSF3R

Column: 40164_2023_449_MOESM1_ESM.docx-1-CUX1
Genes (7): DNMT3A, EP300, ERG, ETV6, EWSR1, EZH2, FGFR1

Column: 40164_2023_449_MOESM1_ESM.docx-1-FIP1L1
Genes (7): FLT3, GATA1, GATA2, GATA3, HRAS, IDH1, IDH2

Column: 40164_2023_449_MOESM1_ESM.docx-1-IKZF1
Genes (7): JAK1, JAK2, JAK3, KIT, KMT2A, KMT2D, KRAS

Column: 40164_2023_449_MOESM1_ESM.docx-1-MET
Genes (7): MPL, MSH2, MTOR, MYC, NF1, NPM1, NRAS

Column: 40164_2023_449_MOESM1_ESM.docx-1-NSD1
Genes (7): NUP98, PDGFRA, PDGFRB, PHF6, PIK3CA, PRDM1, PTCH1

Column: 40164_2023_449_MOESM1_ESM.docx-1-PTEN
Genes (7): PTPN11, RARA, RB1, RUNX1, RUNX1T1, SETBP1, SF3B1

Column: 40164_2023_449_MOESM1_ESM.docx-1-SMC3
Genes (7): SRSF2, STAG2, STAT3, STAT5A, STAT5B, STAT6, TET2

Column: 40164_2023_449_MOESM1_ESM.docx-1-TP53
Genes (7): CBFB, MYH11, PML, U2AF1, WT1, XPO1, ZRSR2

Column: 40164_2023_449_MOESM1_ESM.docx-1-RAD21
Genes (7): BCL2, KDM2B, KDM5A, KDM6A, SMC1A, SMO, SRC
